Paper: PMC8056185
Source: Rummagene, which extracts columns of genes from supplementary tables. Genes are given as human symbols even where the study used another organism, and not in the table's order.

Column: mmc1.doc-0-PCR_primers
Caption: Multimedia component 1
Genes (8): IRF5 IL10 IL6 NOS2 IRF4 CXCL9 CCL17 CCL22
